Paper: PMC11079237
Source: Rummagene, which extracts columns of genes from supplementary tables. Genes are given as human symbols even where the study used another organism, and not in the table's order.

Column: fonc-14-1362891.nxml-Table_3-Gene_name
Genes (5): RADX, GAPDH, RUSC2, CYP46A1, MYBL2

Column: Table_1.xlsx-Sheet1-LASSO_result
Genes (8): ECT2, IGF2BP3, RADX, CYP46A1, MMP1, EXO1, RUSC2, MYBL2

Column: Table_1.xlsx-Sheet1-randomForest_result
Genes (20): RUSC2, EXO1, MCM10, CCNB2, TRPC1, BIRC5, FOXM1, MELK, RADX, CDC45, MKI67, HJURP, UBE2C, CENPA, ESPL1, CYP46A1, CDC25C, MYBL2, CDC20, TPX2

Column: Table_1.xlsx-Sheet1-SVM-RFE_result
Genes (15): CCNB2, CENPA, HJURP, TPX2, CDC45, UBE2C, TRPC1, MKI67, RADX, CYP46A1, CDC25C, RUSC2, BIRC5, MYBL2, CDC20

Column: Table_1.xlsx-Sheet1-Xgboost_result
Genes (13): KIF4A, MYBL2, KIF14, TRPC1, CYP46A1, UBE2C, CDC20, RUSC2, CDC45, KRT7, HMGA1, MMP1, RADX
